Gene lists read by software from the paper's tables and supplementary files (Rummagene). Names were converted to human gene symbols, whatever the organism studied; row order is not kept.

Genes (23): MID1, OTUD5, PQBP1, IL1RAPL1, HMGB3, XIAP, CXCR3, PRKX, BTK, WAS, MID2, BGN, TLR8, CFP, DDX3X, IL2RG, SYP, TSC22D3, ACE2, IL13RA1, SH2D1A, CYBB, TLR7
Column: fimmu-16-1525948.nxml-Table_1-Gene

Paper: PMC11872714
